Paper: PMC7806814
Gene lists read by software from the paper's tables and supplementary files (Rummagene). Names were converted to human gene symbols, whatever the organism studied; row order is not kept.

Column: 41598_2020_Article_80145.nxml--Gene
Caption: 10 responded to LPS treatment in the combined sample at FDR < 0.05 (Table **2**)  The log fold change responses of HLA genes expressed in PBLs to LPS treatment in the combined (n = 112), female (n = 66), and male (n = 46) samplesHLA-FHLA-AHLA-EHLA-CHLA-BHLA-DRAHLA-DRB1HLA-DQA1HLA-DQB1HLA-DQA2HLA-DOBHLA-DMBHLA-DMAHLA-DOAHLA-DPB1
Genes (15): HLA-DQA2, HLA-C, HLA-DMA, HLA-DRA, HLA-DOA, HLA-DRB1, HLA-E, HLA-B, HLA-DOB, HLA-DPB1, HLA-DQB1, HLA-DQA1, HLA-DMB, HLA-A, HLA-F

Column: 41598_2020_80145_MOESM4_ESM.xlsx-Sheet1-Supplementary_Table_S4_X-linked_genes_differentially_expressed_in_response_to_LPS_in_males_only
Caption: an FDR > 0.2 threshold in the opposite sex (Table 1 and Supplementary Table **S4**)  Supplementary Table S4
Genes (235): TMLHE, MBNL3, SH2D1A, ERCC6L, FHL1, ITM2A, PLXNA3, LAS1L, RAB33A, GPRASP1, PDHA1, BMX, NDP, ZC3H12B, TCEANC, CUL4B, PDK3, RBM3, LONRF3, KLF8, PIM2, BCOR, FAM50A, UXT, PHKA2, CD40LG, EBP, IRAK1, RPGR, TAB3, CLCN4, SASH3, IQSEC2, RPL39, DNASE1L1, SPIN2B, ARHGAP6, GPRASP2, PQBP1, USP9X, FAAH2, TKTL1, YIPF6, RENBP, TSC22D3, WAS, APEX2, XIAP, PDZD11, MAGED2, FRMPD3, MED12, ABCB7, HDX, KIF4A, CHM, ARHGAP4, STAG2, NAP1L3, HPRT1, PIR, ARMCX5, TCEAL9, ZRSR2, NAP1L2, IL2RG, ACOT9, RPL10, SLC38A5, CSTF2, KCNE5, TFE3, COX7B, SH3KBP1, GPRASP3, BCLAF3, CFP, NXT2, TRAPPC2, IL13RA1, MPP1, GCNA, CTPS2, ZMAT1, F8, SLC16A2, SLC25A43, MBTPS2, ABCD1, MAGT1, MAGEH1, GRIPAP1, STK26, ATP6AP2, AMOT, ARHGEF9, UBE2A, TCEAL3, LAMP2, SNX12, NHSL2, CNKSR2, FOXP3, BEX4, RBMX2, OGT, SCML1, ELK1, GPR34, PNPLA4, CASK, SYN1, REPS2, CXorf38, MORF4L2, KDM6A, RP2, RNF113A, PRKX, ATG4A, EFHC2, ACSL4, WDR44, TXLNG, SLC6A8, NEXMIF, ELF4, FGD1, APOO, DYNLT3, IDS, RPS4X, DIAPH2, CYSLTR1, DMD, ZNF185, SLC25A5, ATP6AP1, CLIC2, MOSPD2, APOOL, ATP11C, AMER1, EFNB1, TIMP1, MSL3, TBL1X, IGBP1, GEMIN8, TCEAL8, VSIG1, FAM3A, OCRL, SLC9A6, INTS6L, SYAP1, CENPI, WDR45, BCORL1, POLA1, FGF13, RAP2C, GLA, MAP7D3, DOCK11, SLC35A2, RTL5, SAT1, SMS, C1GALT1C1, STARD8, GDI1, PRPS1, MORC4, OTUD5, L1CAM, FANCB, OPHN1, MAOA, SLC7A3, HUWE1, FRMD7, UBQLN2, FTSJ1, AP1S2, FOXO4, TCEAL4, ZC4H2, UTP14A, EDA, TENM1, USP11, SSR4, FUNDC2, PLP2, CHST7, TLR8, SCML2, RTL8B, PABIR3, PRPS2, IKBKG, USP51, PDZD4, SLC9A7, SOWAHD, XKRX, GK, NHS, CA5B, CXCR3, VSIG4, PRDX4, ZDHHC9, RAB9A, TLR7, NSDHL, ANOS1, TAF1, NDUFB11, PHF6, MTM1, BRWD3, GPKOW, TCEAL1, RLIM, APLN, KRABD4, GPR174, MID1IP1, BCAP31, PGK1, MOSPD1, BEX3, MID2

Column: 41598_2020_80145_MOESM4_ESM.xlsx-Sheet1-Unnamed_1
Caption: an FDR > 0.2 threshold in the opposite sex (Table 1 and Supplementary Table **S4**)  Supplementary Table S4
Genes (29): UPRT, HMGN5, DDX3X, HCFC1, KLHL15, TMEM255A, CDKL5, ITGB1BP2, ENOX2, ARSD, FUNDC1, RAI2, UBL4A, ARMCX6, TSPAN6, TRO, MTMR8, TBC1D8B, CLCN5, ARMCX3, GPR82, XPNPEP2, BTK, P2RY10, EOLA1, TASL, PSMD10, RBMX, VBP1

Column: 41598_2020_80145_MOESM4_ESM.xlsx-Sheet1-Unnamed_2
Caption: an FDR > 0.2 threshold in the opposite sex (Table 1 and Supplementary Table **S4**)  Supplementary Table S4
Genes (31): ZNF280C, DLG3, PUDP, ZNF75D, SLC25A14, ZFX, UPF3B, RTL8A, DKC1, NONO, KDM5C, RADX, CCNQ, PHKA1, THOC2, KLHL4, PHF8, IDH3G, PJA1, RTL8C, SMC1A, SH3BGRL, EMD, HDAC6, NKRF, TMEM185A, HCCS, NAA10, PGRMC1, GNL3L, TMEM164

Column: 41598_2020_80145_MOESM4_ESM.xlsx-Sheet1-Unnamed_3
Caption: an FDR > 0.2 threshold in the opposite sex (Table 1 and Supplementary Table **S4**)  Supplementary Table S4
Genes (23): CYBB, GPC4, CD99L2, OFD1, PHEX, ARHGEF6, TSPYL2, G6PD, PIGA, GAB3, CCDC120, MCTS1, TRMT2B, LAGE3, MTMR1, ZMYM3, RAB9B, ZXDA, FAM199X, ATP7A, STEEP1, MECP2, KLHL13

Column: 41598_2020_80145_MOESM3_ESM.xlsx-CombinedResults_TreatbySexMainE-Supplementary_Table_S2_Genes_with_significant_FDR_0_05_sex_by_LPS_treatment
Caption: compared to treatment with vehicle alone (false discovery rate [FDR] < 0.05) (Supplementary Fig. **S2**)  Supplementary Table S2
Genes (1042): TACC3, STK38, FBXO33, PAFAH2, IL1RN, PEX5, GCLC, RMC1, ZBTB14, INKA2, GNS, AIFM2, KIR3DL1, PSMD3, ENC1, OSBPL1A, PSMB5, DPEP2, RGS18, CALHM6, NCOA7, TMEM208, TSPAN33, SLC39A1, H1-0, MICU1, CDC42EP2, CISH, TXN, ACTB, SPPL2A, HSPB1, PADI4, RIGI, CCL20, PRDX1, WSB2, XPNPEP1, ORMDL2, IFNAR2, SLC2A11, PDCD1LG2, EPS15L1, STAM, PGPEP1, EPOP, LRIG1, PRRG4, ISG20, DHRS12, PRKAR2B, CSNK1E, ERLIN1, TIAM2, SHTN1, MYO1C, RRAS, TUBE1, MT1F, MX1, RSAD2, EPHB4, ZNF550, PABPC1, SDSL, NECAP2, APPL2, ZBTB4, STXBP5, TUBG1, TMEM140, NCAPD3, DSC2, DYNC1LI1, PIK3IP1, DUSP28, SLC15A3, GUCY1B1, UCP2, RILPL2, IL15, ADM, MAP2K5, SMCO4, FILIP1L, RELA, C5orf15, PDZD8, SAXO6, GCH1, TSPYL4, KMO, TRIM22, CYP4F3, ATF5, PHF10, GRIN3A, CMTM2, ZNF441, CLEC6A, MAF, MN1, GRAMD1C, IFI6, FAHD1, TBC1D22A, NAPA, TNFSF13B, MPP7, DEFB1, PTAFR, KLF5, HLA-DMA, PIK3CG, TBC1D9, IRF8, SLA, IL16, PRR16, SCIMP, CMKLR1, GBP2, PLXDC1, GGT5, TLK1, MTMR12, SLC35E4, IL18, BCKDK, GNG5, TMEM45B, GRSF1, GNB4, PIK3R1, LONRF1, GGA2, DENND1A, GPX4, PBXIP1, CTTNBP2NL, OLIG2, PEA15, ABHD12, PSMB2, TOM1L2, DAPP1, KCNJ2, GPR88, MRFAP1L1, ST3GAL5, ANXA2, ENTHD1, RNF125, MAPK8IP2, NECTIN2, COX5B, CD74, IFITM1, CLIC4, USP54, ICAM1, TMEM51, CGAS, FGL2, TADA2B, JUNB, STEAP4, CEP15, FYN, RCN1, XCR1, PLA2G7, PLA2G4A, IRF5, CASP7, AKR1B1, WDFY1, GPR35, CDKN1A, ACSS1, HLA-DMB, IL18BP, LACTB, HES4, ATP1B3, BAMBI, TCTN2, SLC25A51, MS4A14, DYNLT1, SLAMF8, GLIPR2, ZNF200, SYT17, HCAR3, HLA-DQA1, DDX42, MARCKSL1, CMTM1, CYC1, BCL2L13, TAP1, RNF181, EML5, PAIP2B, SOD2, ELAPOR1, IRF1, SLC49A3, PPP1R15A, PML, C1QA, CSF2RB, TRANK1, OAS1, FAM217B, RELB, SORT1, INPP5D, MITF, TLN2, CAMK2G, RAD51B, RILP, SECTM1, STX12, BTN2A2, KLF4, CNGB1, NUP62, MT1E, GPR19, RIPK2, NELL2, EXOC3L1, PRKN, LRRC23, C16orf54, RFX5, TNIP2, SIL1, ITGA6, LINGO3, FAS, GPR84, CNNM3, THRA, KCNMA1, CD38, ARHGEF11, IFT122, ZNF527, PLCB4, TTYH3, FCGR3A, TRIP6, BATF2, BLVRA, PEDS1, GBP1, TUT4, RNF114, RGL1, KLHDC2, MACROH2A1, TPI1, CTDSP2, CTSF, GOLPH3L, FHIP1A, MRAS, STX11, SPRED1, DUSP3, TREX1, PPA1, SLC27A3, CCRL2, SH3BP5, GCNT1, ACO1, EGR1, NDRG3, PLXNB2, VPS37C, TM2D1, ZC3H14, AKR1A1, P2RY14, SLC40A1, MPDU1, SDC3, MANSC1, SNX8, LRRFIP2, RELL1, CD86, NFX1, SOCS1, BICD1, CALCOCO2, KIF3A, GNG2, SPR, FGD2, TRIM69, ZDBF2, DCAF5, NOD2, PARD3B, DENND5A, SLC6A12, UNC119B, B2M, PLSCR1, CD28, GPR55, RBCK1, TRIM25, DHX58, LHFPL2, GAS2L1, OAF, F2R, GPR15, DSTYK, DESI1, CACNA1A, HM13, GRK5, UBE2Z, WARS1, CTNNA1, RTN1, ASPHD2, ARAP3, RPS27L, APOL6, IL4I1, TRIM38, ING5, CSTA, CAPG, DUSP1, DRC8, RGS12, TNFAIP6, NAP1L4, GPANK1, FLVCR2, C1QC, APOL4, NAGLU, NUGGC, ZMYND8, USP42, TCFL5, ATG14, DCUN1D2, N4BP2L1, CALCOCO1, COQ8A, NFKBIE, ANKRD28, SDC4, MRPL27, ADNP, TYW2, ACSM3, TRIM52, RAB20, CASP4, KLHL36, PDCD5, ADGRE3, ZNF805, IL10RB, C2, TMOD2, MOAP1, FZD2, CD83, SPIRE2, PWWP2A, OLFM1, CASP2, IDH1, SETD1B, GPBAR1, IFIT2, RNF19B, DAPK2, AK4, CTSA, SCO2, CD40, AIMP2, DUSP16, ZNF571, TRAM2, CEMIP2, G0S2, PSMB10, SH2B2, ANXA9, PSME1, TMEM63B, ZFP36L2, IFI16, MYOF, PARP12, CTSZ, PDLIM5, ALPK1, PTGER4, CACNB4, KCNJ10, ZFP90, IFIT1, CCR5, TCP11L2, LIMK2, SAMD9L, ABCC3, MEF2D, ASB8, BIK, ZNF599, BCL11B, LAMP5, ECM1, PDK4, BNIP5, CDK18, MYCL, DHRS4, RHEBL1, PDE3B, TFEC, RASA3, GBGT1, TAGAP, CNDP2, MICALL1, MMP19, RMI2, IFIT5, PCMTD2, HLX, DEGS1, STOM, GALNT12, SNX11, ADPRS, LPCAT2, DIS3L, SLC1A3, CTNND1, SHISA5, EPB41, VPS9D1, STK3, TICRR, NPC2, PTPN7, DTX3L, CUL1, ZNF345, PRKCQ, ZNF211, SLC37A1, ZNF398, ARHGAP22, ZNF510, PITPNC1, ZNFX1, HELZ2, LY9, FABP4, ABI2, RNF44, TDRD7, GNG10, FLI1, CLIP4, RANBP6, PTGES, H4C8, ADPGK, ZNG1A, FAM177A1, CCL3, GLB1, PARP9, TLR1, NRP2, IGF2BP3, ZNF577, ZNF749, CD276, FBXO6, LAX1, SBNO2, CEP120, LTB4R, GBP5, KMT5B, NES, ANXA4, TFG, ELOVL1, MYD88, STAT1, SLC68A1, EZH1, ACSS2, EEF1AKMT3, TNS3, EHD4, PSTPIP2, CFLAR, PHF12, BIN2, TMEM150B, ZNF831, PXN, HERC5, GPC5, ZNF782, GPR157, DNAJB5, HEBP1, CLEC4E, TUBA1C, MS4A7, PTTG1IP, PSMA5, FN1, AMIGO1, MEFV, SNX10, ETV7, IFI35, LIPM, GPR137B, MSL2, GAN, NRN1, PSME2, MCL1, LRRC37B, ETV6, CIAO1, ZNF528, CXCR2, PPARG, ACVRL1, ACP5, STOML1, DPP3, OSBPL8, NUB1, SRPK2, TOB1, ZFP36, GBP4, CMPK2, PRG4, LMNA, CDKN1B, DAPK1, NMI, UNC93B1, MAST4, ALAD, GSTO1, BORCS5, ZNF548, SLC38A7, C1QB, TIFA, PRELID1, CBLB, FUT4, DNAJA1, CD300E, BCL2A1, TBC1D30, CBX8, RAC1, CNR2, ZBED4, CDCP1, ZNF740, CBX7, PIM3, MGAM, DPY19L3, PCGF5, KIT, CASP5, SKI, PTPN1, PIP4K2B, CD80, COXFA4L3, BMS1, CPM, TMX4, UBE2D1, CARD16, ATG3, ALDH6A1, FAM241A, SIAH2, PSIP1, FRMD6, COL19A1, KDM1B, SOCS3, TIFAB, GPX1, UBE2E2, MB21D2, FMNL2, KCNN1, SNAI3, EMP1, ZNF391, SMIM30, GBP6, FFAR2, LILRA6, ZSCAN29, BST2, GTF2E2, TC2N, CTSH, TIRAP, FERRY3, MFNG, LGALS9, YPEL2, NAGA, STAT3, PDSS1, CEACAM1, CYBC1, SPICE1, ZBTB18, H2BC12, RGS14, ERICH1, SIGLEC8, KCNN4, GADD45B, DRAM1, FAM168B, DYRK2, GSDMD, AP2S1, KIAA0040, UBE2L6, CD300LF, BMAL2, SP110, ZG16B, NETO2, FSTL3, ABLIM1, ZSCAN2, NID1, TNFSF10, PRKG2, TJP2, MAST3, PDP2, TMCC3, SLC6A16, RPGRIP1L, ETS1, RTP4, ITPKB, IFT54, SMAD6, JARID2, MGST1, SOX30, NBPF3, GMCL1, DTX2, TRERF1, IER2, TNFSF8, SRF, YRDC, SERPING1, HLA-A, TYMP, TMEM165, ZNF331, BCL3, CEBPB, RPRD2, LILRB4, MT2A, TMEM117, CSRP1, CDC14A, LTBR, SLC8A1, TRPV2, ANKRD22, TRAFD1, CSRNP1, CADM1, EPN2, MME, CFAP126, RHBDF2, HNMT, MARCKS, EIF4B, IFITM3, NACAD, IKZF1, CHMP5, CREG1, KCNMB1, CD59, ATF3, PABPC4, BAZ1A, CXCL11, IFIH1, GSN, MMP7, AGO1, PTPN22, MCOLN2, AK8, PCYOX1, SZRD1, NEK9, SLC25A28, GBP3, POM121, MBP, CTSS, CMTR1, EPHA4, SNX20, ADAR, SRBD1, RFX7, PDIA3, VIM, ARHGDIB, ARF3, VEGFC, PECR, XYLT1, NT5C3B, HMGCR, POC1A, TOP6BL, ITPRIPL2, CST3, S100A10, TMEM179B, ITK, PRKCZ, PTGS2, NRIP3, STAT2, LGALS1, IDO1, MOB3C, ZNF875, PARP14, USP36, PKM, IL27, GRINA, MAP3K3, CENPV, ARB2A, ADAP2, IGSF6, DAGLA, DPYSL2, EPG5, PPP2R5A, BBS2, LAP3, PLCD3, CD300C, TMEM268, HSD3B7, NFATC3, ISLR, SLC43A1, ALDH2, EIF5A, HSD17B14, CHST2, APOL3, TUBB6, IRF7, GRK3, MSC, ATF6, ARHGEF10L, CYP4F12, GATAD2B, TNFRSF10C, ABCB1, FHOD3, ASB1, SACM1L, CNKSR1, APTX, MCTP1, MVP, BTG3, TSPAN16, DUSP5, NLRP6, DNASE2, HLA-B, SEL1L3, KARS1, SIAH3, TRAF3IP2, MED12L, LBH, SLC35B1, CCR4, DCAF4, ZMYND11, PSMB9, EID2B, TMEM38B, CNTLN, FUCA2, SIPA1L1, KPTN, FAN1, CIMAP1B, THEM4, LRRC75A, CPNE8, CCL19, ITGA4, APBA2, SELENOK, SLC25A11, HEATR5B, GADD45G, ERP44, LCP2, TUBA1A, ABAT, PIM1, NBN, NFYB, ZNF33B, GFOD1, PPIF, UBE2S, OASL, NATD1, TBC1D8, ZNF671, IFIT3, CIPC, FBXO3, ZSWIM3, ZNF507, TOM1, TRIM21, SLCO4C1, C1orf122, KIF3C, HLA-DRB1, ATP10D, SPHK1, PSMA4, YPEL1, ATOX1, PLAUR, ZNF502, MDK, ADAMTSL4, ASPH, AGPAT3, MS4A4A, DKK3, GRK6, NUCB1, NEO1, VAC14, ZBTB35, NR1H3, NMT2, TUBA1B, TSPAN13, LTB4R2, TXNRD1, JADE1, EPSTI1, EPAS1, ACADSB, FDX1, SIGLEC1, BAK1, SCO1, ANKMY2, FRMD3, TMSB10, MYH11, HCAR2, TMEM205, RCE1, VPS26B, SLA2, MSH3, GLCCI1, FOXO1, DYNLL1, RDH16, AUTS2, GLI1, ERI2, CYFIP1, ISG15, PSMB8, IFI27, MAPK9, SMARCA2, CA4, SCARF1, FANCA, EEIG1, IL1B, PITPNA, TMEM144, CLEC4D, KCNJ15, CERK, INTS2, MT1X, MTURN, PSMB3, ATP8B2, EMC2, PRLR, AIM2, RGS2, SCCPDH, PTPRA, GPD1L, RBP5, BBS7, MPZL3, ABHD15, FBXO32, PSMB6, SVIL, VAMP5, MBTPS1, RDX, FUT8, APOL1, CAMK1G, TPM4, B4GALT5, IRF2, MYO6, SLC31A1, IL1A, TMEM53, MYO1E, ZNF621, NFE2L3, SCARB2, PSMC2, RDH10, MBD2, CD96, INHBA, MGAT4A, GPD2, TGIF2, CYB5A, GGH, PACC1, CD63, MAFF, PRSS33, CRBN, CXCL10, PTPRM, ACP2, IL15RA, DGKG, ANKH, CDKN2B, OTUD3, CASP1, RASSF2, APOL2, SP140, FCGR1A, TANK, FCER2, THBS4, SRI, TRAF2, SSTR2, ANKRD6, OSM, ZNF320, TNFAIP2, ZFP14, PI4K2B, HLA-DQB1, TSPAN4, CD274, ADD3, MED8, SQOR, FZD1, CCDC125, RNH1, EDAR, RBL2, ADA, WRN, MANBAL, FKBP1A, SNRK
